Gene lists read by software from the paper's tables and supplementary files (Rummagene). Names were converted to human gene symbols, whatever the organism studied; row order is not kept.

Genes (1915): AAAS, AATF, ABCA2, ABI1, ABI2, ABL1, ABL2, ABLIM1, ABLIM2, ABLIM3, ABRA, ACAA2, ACKR2, ACOT13, ACTA1, ACTA2, ACTB, ACTBL2, ACTC1, ACTG1, ACTG2, ACTL7A, ACTL7B, ACTL8, ACTL9, ACTN1, ACTN2, ACTN3, ACTN4, ACTR10, ACTR1A, ACTR1B, ACTR2, ACTR3, ACTR3B, ACTR6, ACTRT1, ACTRT2, ACTRT3, ADAM10, ADAM17, ADAM8, ADCY10, ADD1, ADD2, ADD3, ADORA1, ADORA2A, AFAP1, AFAP1L1, AHI1, AHNAK, AIF1, AIF1L, AJUBA, AK5, AKAP11, AKAP12, AKAP4, AKAP9, AKT1, ALDOA, ALDOB, ALDOC, ALMS1, ALOX15B, ALS2, AMOT, AMPH, ANK1, ANK2, ANK3, ANKRA2, ANKRD26, ANKS1B, ANLN, ANXA1, ANXA11, APBB1IP, APBB3, APC, APC2, APEX1, APOB, APP, APPBP2, ARAP3, ARC, ARF1, ARFGEF2, ARHGAP21, ARHGAP24, ARHGAP26, ARHGAP32, ARHGAP35, ARHGAP39, ARHGAP6, ARHGDIA, ARHGDIB, ARHGEF10, ARHGEF2, ARL2, ARL2BP, ARL3, ARL6, ARL8A, ARL8B, ARPC1A, ARPC1B, ARPC2, ARPC3, ARPC4, ARPC4-TTLL3, ARPC5, ARPC5L, ARRB1, ARRB2, ASPM, ATAT1, ATF4, ATM, ATP6V0D1, ATP6V1D, ATRIP, ATXN7, AUNIP, AURKA, AURKB, AURKC, AVIL, AXIN1, AXIN2, B9D1, B9D2, BAIAP2, BAIAP2L1, BASP1, BBOF1, BBS1, BBS2, BBS4, BBS5, BBS7, BBS9, BCAS3, BCL10, BCL2L1, BCL2L11, BFSP1, BFSP2, BICD1, BICD2, BICDL1, BIN1, BIN2, BIN3, BIRC5, BIRC6, BLOC1S2, BMF, BNIP2, BOD1, BPTF, BRCA1, BRCA2, BRK1, BRSK1, BRSK2, BSN, BUB1B, C10orf90, C2CD3, CABP1, CABYR, CACNA1C, CACNG5, CACNG8, CALCOCO2, CALD1, CALM1, CAMK2B, CAMK2N1, CAMSAP1, CAMSAP2, CAMSAP3, CAP1, CAPG, CAPN2, CAPN6, CAPRIN2, CAPZA1, CAPZA2, CAPZA3, CAPZB, CARMIL1, CARMIL2, CASK, CASP14, CASP8, CASS4, CATIP, CBX1, CBX3, CBY1, CC2D1A, CC2D2A, CCDC124, CCDC14, CCDC141, CCDC15, CCDC28B, CCDC39, CCDC6, CCDC61, CCDC77, CCDC78, CCDC8, CCDC85B, CCDC92, CCHCR1, CCIN, CCNA1, CCNB1, CCNB2, CCNF, CCP110, CCSAP, CCSER2, CCT2, CCT3, CCT4, CCT5, CCT6A, CCT7, CCT8, CD2AP, CDC14A, CDC16, CDC20, CDC25B, CDC27, CDC42, CDC42BPA, CDC42BPB, CDC42EP1, CDC42EP2, CDC42EP3, CDC42EP4, CDC42EP5, CDC42SE1, CDC42SE2, CDC45, CDC6, CDC7, CDCA8, CDH1, CDK1, CDK16, CDK2, CDK5, CDK5R1, CDK5RAP2, CDSN, CENPE, CENPF, CENPQ, CENPU, CENPV, CEP104, CEP112, CEP120, CEP128, CEP131, CEP135, CEP152, CEP162, CEP164, CEP170, CEP170B, CEP19, CEP192, CEP20, CEP250, CEP290, CEP295, CEP350, CEP41, CEP43, CEP44, CEP55, CEP57, CEP57L1, CEP63, CEP68, CEP70, CEP72, CEP76, CEP78, CEP83, CEP85, CEP85L, CEP89, CEP95, CEP97, CETN1, CETN2, CETN3, CFAP20, CFL1, CFL2, CGN, CGNL1, CHAMP1, CHD3, CHD4, CHEK1, CHMP1A, CHP1, CHRM1, CHRNA3, CHRNA7, CIAO1, CIAO2B, CIB1, CIMAP1D, CIMAP3, CIRSR, CIT, CKAP2, CKAP2L, CKAP4, CKAP5, CLASP1, CLASP2, CLIC4, CLIC5, CLIP1, CLIP2, CLK3, CLMP, CLNS1A, CLTC, CLTCL1, CNFN, CNIH2, CNN1, CNN2, CNOT12, CNP, CNTLN, CNTRL, CNTROB, COBL, COP1, CORO1A, CORO1B, CORO1C, CORO2A, CORO2B, CORO6, CORO7, COTL1, CPAP, CPEB1, CPEB4, CPLANE2, CRHBP, CRIPT, CRMP1, CROCC, CRYAB, CSNK1A1, CSNK1D, CSPP1, CSRP3, CST6, CSTA, CTAG2, CTDP1, CTNNA1, CTNNA2, CTNNA3, CTNNAL1, CTNNB1, CTNS, CTTN, CTTNBP2NL, CUL3, CUL7, CYLC1, CYLC2, CYLD, CYP2A6, CYS1, DAAM1, DAB1, DAG1, DAPK1, DAPK3, DBN1, DBNL, DCAF12, DCLK2, DCLRE1B, DCTN1, DCTN2, DCTN3, DCTN4, DCTN5, DCTN6, DCX, DCXR, DDHD2, DDX11, DDX20, DDX60, DENND2A, DES, DGCR8, DGKQ, DHCR24, DHX9, DIAPH1, DIDO1, DISC1, DLG1, DLG2, DLG4, DLGAP1, DLGAP2, DLGAP3, DLGAP5, DMD, DMTN, DNAAF1, DNAH1, DNAH10, DNAH11, DNAH12, DNAH14, DNAH17, DNAH2, DNAH3, DNAH5, DNAH6, DNAH7, DNAH8, DNAH9, DNAI1, DNAI2, DNAI7, DNAJA3, DNAJC24, DNAJC7, DNAL4, DNALI1, DNHD1, DNM1, DNM1L, DNM2, DNM3, DNMBP, DOCK2, DPF2, DPYSL2, DPYSL3, DRAM2, DRC1, DRC4, DRD2, DRP2, DSP, DST, DSTN, DTL, DTNBP1, DVL1, DYNC1H1, DYNC1I1, DYNC1I2, DYNC1LI1, DYNC1LI2, DYNC2H1, DYNC2I2, DYNC2LI1, DYNLL1, DYNLL2, DYNLRB1, DYNLRB2, DYNLT1, DYNLT2, DYNLT3, DYNLT4, DZIP1, DZIP1L, E4F1, ECPAS, ECT2, EDA, EIF1AD, EIF6, ELL2, ELMO1, ELMO2, ELMO3, ELMOD1, ELMOD2, ELMOD3, EMD, EML1, EML2, EML3, EML4, EML5, EML6, ENAH, ENC1, ENKD1, EPB41, EPB41L1, EPB41L2, EPB41L3, EPB41L4A, EPB41L4B, EPB41L5, EPB42, EPHA4, EPPK1, EPS8, ERAL1, ERC2, ERCC2, ERCC5, ERCC6L2, ERMN, ESPL1, ESPN, ESRRA, EVC, EVC2, EVI5, EVL, EVPL, EXOC7, EXOSC9, EYA2, EZR, F11R, FAAH, FAAP100, FAM110A, FAM110B, FAM110C, FAM161A, FARP1, FARP2, FBF1, FBLIM1, FBXL7, FBXO45, FBXO5, FBXW11, FER, FERMT1, FERMT2, FERMT3, FES, FEZ1, FGD1, FGD2, FGD3, FGD4, FGD5, FGD6, FGF13, FGR, FHL2, FHL3, FHOD1, FHOD3, FIGN, FKBP15, FKBP4, FLG, FLII, FLNA, FLNB, FLNC, FLOT1, FMN1, FMN2, FNBP1, FNBP1L, FNIP2, FNTA, FNTB, FRMD1, FRMD3, FRMD4A, FRMD4B, FRMD5, FRMD6, FRMD7, FRMD8, FRMPD1, FRMPD2, FRMPD3, FRMPD4, FRY, FSCN1, FSCN2, FSCN3, FSD1, FTCD, FUZ, FYB1, FYN, GABARAP, GABARAPL1, GAN, GAPDH, GAS2, GAS2L1, GAS2L2, GAS2L3, GAS7, GDPD2, GEM, GEN1, GFAP, GJA1, GNAI1, GNAI2, GNAI3, GOPC, GPER1, GPHN, GRAMD2B, GRIA1, GRIK1, GRIK2, GRIK5, GRIN1, GRIN2A, GRIN2B, GRIN2C, GRIN3A, GRM1, GRM3, GRM5, GSDMC, GSK3B, GSN, GTF2E1, GTF2F2, GTSE1, GUCA1B, GYPC, GYS2, H1-0, HAP1, HARBI1, HASPIN, HAUS1, HAUS2, HAUS3, HAUS4, HAUS5, HAUS6, HAUS7, HAUS8, HAX1, HCK, HDAC3, HDAC4, HDAC6, HEPACAM2, HERC2, HID1, HINT1, HIP1, HIP1R, HNRNPA1, HNRNPK, HOMER1, HOMER2, HOMER3, HOOK1, HOOK2, HOOK3, HOXA13, HOXC8, HRNR, HSBP1, HSCB, HSPA1A, HSPA6, HSPB1, HSPB7, HSPH1, HTRA2, HYLS1, ID2, ID3, IFFO1, IFFO2, IFIT5, IFNGR1, IFT122, IFT140, IFT172, IFT20, IFT22, IFT25, IFT27, IFT38, IFT43, IFT46, IFT52, IFT54, IFT56, IFT57, IFT74, IFT80, IFT81, IFT88, IGBP1, IGF2BP2, INA, INCENP, INO80, INPP5B, INPP5E, INPPL1, INTS6, INVS, IP6K2, IQCB1, IQGAP1, IQGAP2, IRAG2, IRS1, IST1, ITGA8, ITGB1BP1, ITPR1, IVL, IVNS1ABP, JAK1, JAK2, JAK3, JAKMIP1, JMY, JTB, JUP, KALRN, KARS1, KAT2A, KAT2B, KATNA1, KATNAL1, KATNAL2, KATNB1, KAZN, KBTBD8, KEAP1, KIAA0586, KIAA0753, KIF11, KIF12, KIF13A, KIF13B, KIF14, KIF15, KIF16B, KIF17, KIF18A, KIF18B, KIF19, KIF1A, KIF1B, KIF1C, KIF20A, KIF20B, KIF21A, KIF21B, KIF22, KIF23, KIF24, KIF25, KIF26A, KIF26B, KIF27, KIF2A, KIF2B, KIF2C, KIF3A, KIF3B, KIF3C, KIF4A, KIF4B, KIF5A, KIF5B, KIF5C, KIF6, KIF7, KIF9, KIFAP3, KIFBP, KIFC1, KIFC2, KIFC3, KITLG, KIZ, KLC1, KLC2, KLC3, KLC4, KLHL1, KLHL17, KLHL2, KLHL20, KLHL21, KLHL22, KLHL27, KLHL3, KLHL4, KLHL41, KLHL42, KLHL5, KLK6, KNCN, KNSTRN, KNTC1, KPTN, KRIT1, KRT1, KRT10, KRT12, KRT13, KRT14, KRT15, KRT16, KRT17, KRT18, KRT19, KRT2, KRT20, KRT222, KRT23, KRT24, KRT25, KRT26, KRT27, KRT28, KRT3, KRT31, KRT32, KRT33A, KRT33B, KRT34, KRT35, KRT36, KRT37, KRT38, KRT39, KRT4, KRT40, KRT5, KRT6A, KRT6B, KRT6C, KRT7, KRT71, KRT72, KRT73, KRT74, KRT75, KRT76, KRT77, KRT78, KRT79, KRT8, KRT80, KRT81, KRT82, KRT83, KRT84, KRT85, KRT86, KRT9, KRTAP1-1, KRTAP1-3, KRTAP1-4, KRTAP1-5, KRTAP10-1, KRTAP10-10, KRTAP10-11, KRTAP10-12, KRTAP10-2, KRTAP10-3, KRTAP10-4, KRTAP10-5, KRTAP10-6, KRTAP10-7, KRTAP10-8, KRTAP10-9, KRTAP11-1, KRTAP12-1, KRTAP12-2, KRTAP12-3, KRTAP12-4, KRTAP13-1, KRTAP13-2, KRTAP13-3, KRTAP13-4, KRTAP15-1, KRTAP16-1, KRTAP17-1, KRTAP19-1, KRTAP19-2, KRTAP19-3, KRTAP19-4, KRTAP19-5, KRTAP19-6, KRTAP19-7, KRTAP19-8, KRTAP2-1, KRTAP2-2, KRTAP2-3, KRTAP2-4, KRTAP20-1, KRTAP20-2, KRTAP20-3, KRTAP20-4, KRTAP21-1, KRTAP21-2, KRTAP21-3, KRTAP22-1, KRTAP22-2, KRTAP23-1, KRTAP24-1, KRTAP25-1, KRTAP26-1, KRTAP27-1, KRTAP29-1, KRTAP3-1, KRTAP3-2, KRTAP3-3, KRTAP4-1, KRTAP4-11, KRTAP4-12, KRTAP4-16, KRTAP4-2, KRTAP4-3, KRTAP4-4, KRTAP4-5, KRTAP4-6, KRTAP4-7, KRTAP4-8, KRTAP4-9, KRTAP5-1, KRTAP5-10, KRTAP5-11, KRTAP5-2, KRTAP5-3, KRTAP5-4, KRTAP5-5, KRTAP5-6, KRTAP5-7, KRTAP5-8, KRTAP5-9, KRTAP6-1, KRTAP6-2, KRTAP6-3, KRTAP7-1, KRTAP8-1, KRTAP9-1, KRTAP9-2, KRTAP9-3, KRTAP9-4, KRTAP9-6, KRTAP9-7, KRTAP9-8, KRTAP9-9, KY, LANCL2, LAS1L, LASP1, LATS1, LATS2, LCA5, LCE1D, LCK, LCP1, LDB3, LDLRAP1, LIMA1, LIN7A, LIN7B, LIN7C, LLGL1, LMNA, LMNB1, LMNB2, LMNTD1, LMOD1, LMOD2, LMOD3, LPXN, LRFN1, LRIF1, LRP4, LRP8, LRPPRC, LRRC10, LRRC26, LRRC45, LRRC49, LRRC7, LRRCC1, LRRFIP1, LRWD1, LSP1, LURAP1, LYN, LYST, LZTS1, LZTS2, MACF1, MAD1L1, MAD2L1, MAD2L1BP, MAD2L2, MAEA, MAGI2, MAK, MAP10, MAP1A, MAP1B, MAP1LC3A, MAP1LC3B, MAP1LC3B2, MAP1LC3C, MAP1S, MAP2, MAP2K1, MAP2K2, MAP2K5, MAP2K6, MAP3K11, MAP4, MAP6, MAP6D1, MAP7, MAP7D1, MAP7D2, MAP7D3, MAP9, MAPK1, MAPK14, MAPK3, MAPK8IP2, MAPKAPK2, MAPRE1, MAPRE2, MAPRE3, MAPT, MARCKS, MARK1, MARK2, MARK4, MARVELD1, MAST1, MAST2, MASTL, MCF2, MCL1, MCM2, MCM3, MCPH1, MDH1, MDN1, MEAF6, MED28, MEFV, MFN2, MIB1, MICAL1, MICAL3, MICALL2, MID1, MID1IP1, MID2, MINK1, MISP, MKKS, MKS1, MLPH, MMS19, MNS1, MPDZ, MPHOSPH9, MPLKIP, MPP1, MPRIP, MPZL2, MRPS23, MSN, MSRB1, MST1R, MTA1, MTCL1, MTMR2, MTPN, MTRR, MTSS1, MTUS1, MTUS2, MVB12A, MVP, MYADM, MYBPC1, MYBPC2, MYBPC3, MYBPH, MYC, MYCBP, MYCBP2, MYD88, MYH1, MYH10, MYH11, MYH13, MYH14, MYH15, MYH2, MYH3, MYH4, MYH6, MYH7, MYH7B, MYH8, MYH9, MYL1, MYL11, MYL12A, MYL12B, MYL2, MYL3, MYL4, MYL5, MYL6, MYL6B, MYL7, MYL9, MYLIP, MYLK, MYLK3, MYO10, MYO15A, MYO15B, MYO16, MYO18A, MYO18B, MYO19, MYO1A, MYO1B, MYO1C, MYO1D, MYO1E, MYO1F, MYO1G, MYO1H, MYO3A, MYO3B, MYO5A, MYO5B, MYO5C, MYO6, MYO7A, MYO7B, MYO9A, MYO9B, MYOM1, MYOM2, MYOT, MYOZ1, MYOZ2, MYRIP, MYZAP, MZT1, MZT2A, MZT2B, NARF, NAV1, NCAPG, NCAPH, NCKIPSD, NCOA5, NCOR1, NCS1, NDE1, NDEL1, NDN, NDOR1, NDRG1, NDRG2, NEB, NEBL, NEDD1, NEDD9, NEFH, NEFL, NEFM, NEIL1, NEIL2, NEK1, NEK2, NEK6, NEK7, NEK8, NES, NETO1, NETO2, NEURL1, NEURL4, NEXN, NF2, NFATC2, NFATC4, NFE2, NFE2L2, NFKBIL1, NGFR, NHERF1, NIBAN2, NICN1, NIN, NINL, NIT2, NLGN1, NLGN4X, NLGN4Y, NME1, NME7, NME9, NMT1, NOD2, NOS1, NOS2, NOS3, NOSTRIN, NOTCH3, NPFFR2, NPHP1, NPHP3, NPHP4, NPM1, NR1I3, NRP1, NSFL1C, NSMF, NSUN2, NTRK2, NUAK1, NUBP1, NUBP2, NUDC, NUDCD2, NUDT21, NUMA1, NUP107, NUP35, NUP62, NUP85, NUSAP1, OBSL1, ODAD1, ODAD2, ODF2, ODF2L, OFD1, OGT, OPHN1, OR2A4, P2RX2, P2RX4, P2RX6, P2RY1, PACSIN2, PADI6, PAFAH1B1, PAK1, PALLD, PARD3, PARP3, PARP4, PARVA, PARVB, PARVG, PAWR, PAX2, PBXIP1, PCDHB4, PCGF5, PCIF1, PCLO, PCM1, PCNA, PCNT, PDCD6IP, PDE4D, PDE4DIP, PDLIM1, PDLIM2, PDLIM3, PDLIM5, PDLIM7, PDXP, PEA15, PEAK1, PFN1, PFN2, PFN3, PFN4, PGM5, PHC3, PHF1, PHF8, PHLDB2, PIBF1, PICK1, PIN4, PINK1, PINX1, PJA2, PKD2, PKHD1, PKN2, PKNOX2, PKP1, PKP2, PKP4, PLA2G3, PLCB4, PLEC, PLEK2, PLEKHA7, PLEKHG6, PLEKHH1, PLEKHH2, PLEKHH3, PLK1, PLK2, PLK3, PLK4, PMS2, PNN, PNP, POC1A, POC1B, POC5, POLB, POLR1F, POLR2C, POLR3E, POLR3H, POTEM, PPL, PPP1R12A, PPP1R12B, PPP1R18, PPP1R42, PPP1R9A, PPP1R9B, PPP2CA, PPP2CB, PPP2R1A, PPP2R2B, PPP2R3C, PPP4C, PPP4R2, PPP4R3A, PPP4R3B, PRC1, PREPL, PRKACA, PRKACB, PRKAR2A, PRKAR2B, PRKCE, PRKCI, PRKCZ, PROCR, PRPF19, PRPH, PSD3, PSEN1, PSEN2, PSKH1, PSMA1, PSMB3, PSMB7, PSMD10, PSRC1, PSTPIP1, PSTPIP2, PTCH1, PTK2, PTK2B, PTP4A1, PTPN12, PTPN13, PTPN14, PTPN20, PTPN21, PTPN23, PTPN3, PTPN4, PTPN7, PXK, PXN, RAB11FIP3, RAB11FIP5, RAB22A, RAB28, RAB29, RAB3IP, RAB5A, RAB6C, RAB8A, RABGAP1, RAC3, RACGAP1, RACK1, RAD51, RAD51D, RADIL, RAE1, RAI14, RANBP1, RANBP10, RANBP9, RANGAP1, RAP1GAP2, RAPH1, RAPSN, RASSF1, RASSF10, RASSF3, RASSF5, RASSF7, RB1, RBBP6, RBM39, RCC2, RCSD1, RDX, REEP2, REEP3, REEP4, RELB, RELL1, RFLNB, RGCC, RGS14, RHBG, RHOA, RHOF, RHOQ, RHOU, RIC8B, RIF1, RIGI, RILPL1, RILPL2, RIN1, RINL, RIPK2, RIPOR2, RITA1, RMDN1, RMDN2, RMDN3, RND1, RNF128, RNF19A, ROCK1, ROCK2, RP1, RP1L1, RP2, RPA1, RPGR, RPGRIP1L, RPS6KA1, RPS6KA2, RPS7, RPTN, RSPH4A, RSPH9, RTRAF, RTTN, RUSC1, RUVBL1, S100A12, S100A8, S100A9, SAC3D1, SACK1D, SARM1, SASS6, SBDS, SCEL, SCIN, SCLT1, SCNN1A, SCNN1D, SCTR, SCYL1, SDCBP, SDCCAG8, SELE, SELENOS, SEMA4C, SEPTIN1, SEPTIN10, SEPTIN11, SEPTIN12, SEPTIN14, SEPTIN3, SEPTIN4, SEPTIN5, SEPTIN6, SEPTIN7, SEPTIN8, SEPTIN9, SERGEF, SERP1, SFI1, SGCA, SGCB, SGCD, SGCE, SGCG, SGCZ, SGO1, SH2B2, SH3GL1, SH3KBP1, SH3PXD2A, SH3PXD2B, SHANK1, SHANK2, SHANK3, SHARPIN, SHMT2, SHROOM1, SHROOM2, SHROOM3, SHROOM4, SIPA1L1, SIRT2, SKA1, SKA2, SKA3, SKI, SLAIN2, SLC16A1, SLC16A3, SLC1A4, SLC25A5, SLC2A1, SLC30A9, SLC4A1, SLC4A5, SLC7A11, SLC8A3, SLF1, SLMAP, SMAD4, SMARCA2, SMC3, SMG7, SMNDC1, SMTN, SNAP29, SNCA, SNCG, SNPH, SNTA1, SNTB1, SNTB2, SNTG1, SNTG2, SNX10, SNX29, SNX31, SNX4, SORBS1, SORBS2, SORBS3, SORCS3, SOS1, SPACA9, SPAG1, SPAG16, SPAG17, SPAG4, SPAG5, SPAG6, SPAST, SPATC1, SPDL1, SPECC1L, SPEF1, SPEF2, SPICE1, SPIN1, SPIRE1, SPIRE2, SPMIP6, SPOCK1, SPRR1A, SPRR1B, SPRR2A, SPRR2B, SPRR2D, SPRR2E, SPRR2F, SPRR2G, SPRY2, SPTA1, SPTAN1, SPTB, SPTBN1, SPTBN2, SPTBN4, SPTBN5, SRA1, SRC, SRCIN1, SRGAP2, SRPRB, SS18, SSH1, SSH2, SSH3, SSNA1, SSX2IP, STAG2, STARD9, STAU1, STAU2, STIL, STIM1, STK17B, STK26, STK38L, STK39, STMN1, STN1, STOM, STOML2, STRBP, STRN, STUB1, STX1A, STX1B, STXBP4, SVIL, SYBU, SYMPK, SYNC, SYNDIG1, SYNE1, SYNE2, SYNM, SYNPO, SYNPO2, SYNPO2L, SYTL4, TACC1, TACC2, TACC3, TADA2A, TADA3, TAF1A, TAF1D, TAF5, TANC1, TAOK2, TARS1, TBC1D30, TBC1D31, TBC1D7, TBCA, TBCB, TBCC, TBCCD1, TBCD, TBCE, TBCEL, TBL1X, TBL1XR1, TCEA2, TCHH, TCHP, TCP1, TCP11L1, TCTN1, TCTN2, TEC, TEK, TEKT1, TEKT2, TEKT3, TEKT4, TEKT5, TENM1, TERF1, TFAP2A, TFPT, TGFB1I1, TGM1, THAP6, TLK2, TLN1, TLN2, TMEM214, TMEM216, TMEM67, TMOD1, TMOD2, TMOD3, TMOD4, TMSB10, TMSB15A, TMSB15B, TMSB4X, TMSB4Y, TNFAIP3, TNIK, TNKS, TNKS2, TNNC1, TNNC2, TNNI1, TNNI2, TNNI3, TNNT1, TNNT2, TNNT3, TNS1, TNS4, TOP2A, TOPBP1, TOPORS, TOR1A, TPGS1, TPGS2, TPM1, TPM2, TPM3, TPM4, TPPP, TPPP3, TPR, TPT1, TPX2, TRADD, TRAF4, TRAF5, TRIB2, TRIM32, TRIM36, TRIM54, TRIM55, TRIM63, TRIM67, TRIM9, TRIOBP, TRIP10, TRIP11, TRIP4, TRIP6, TRPC4, TRPV4, TSC1, TSEN2, TSKS, TSPYL2, TSSK2, TTBK2, TTC17, TTC19, TTC21B, TTC28, TTC8, TTK, TTLL1, TTLL11, TTLL3, TTLL4, TTLL5, TTLL6, TTLL7, TTLL8, TTLL9, TTN, TUBA1A, TUBA1B, TUBA1C, TUBA3C, TUBA3E, TUBA4A, TUBA4B, TUBA8, TUBAL3, TUBB, TUBB1, TUBB2A, TUBB2B, TUBB3, TUBB4A, TUBB4B, TUBB6, TUBB8, TUBD1, TUBE1, TUBG1, TUBG2, TUBGCP2, TUBGCP3, TUBGCP4, TUBGCP5, TUBGCP6, TWF1, TWF2, TXNDC9, TYK2, UACA, UBQLN4, UBR4, UBXN11, UBXN6, UMOD, UNC119, UPP2, USH1C, USH1G, USP10, USP2, USP20, USP33, UTRN, UXT, VANGL2, VAPA, VASP, VCAM1, VCL, VHL, VIL1, VILL, VIM, VPS11, VPS16, VPS18, VPS37A, VPS41, VRK1, WAPL, WAS, WASF1, WASF2, WASF3, WASHC3, WASL, WBP2NL, WDPCP, WDR1, WDR19, WDR35, WDR47, WDR62, WHRN, WIPF1, WIPF2, WIPI1, WRAP73, WRN, XRCC2, XRCC4, YEATS2, YES1, YIF1A, YWHAE, YWHAZ, ZBTB18, ZFYVE19, ZFYVE26, ZMYND10, ZNF174, ZNF175, ZNF185, ZNF207, ZNF263, ZNF274, ZNF365, ZNF415, ZNF74, ZW10, ZYX
Column: pone.0156024.s001.xls-cytoskeleton-Symbol

Genes (378): ABL1, ABL2, ABLIM1, ABLIM2, ABLIM3, ABRA, ACE, ACTN1, ACTN2, ACTN3, ACTN4, ACTR2, ACTR3, ACTR3B, ACTR3C, ADD1, ADD2, ADD3, ADSS1, AFAP1, AIF1, AIF1L, AJUBA, ALDOA, ALKBH4, ANG, ANLN, ANTXR1, ANXA8, AQP2, ARPC1A, ARPC1B, ARPC2, ARPC3, ARPC4, ARPC5, ARPC5L, ATP6AP1, AVIL, BAIAP2L1, BCL7B, BLOC1S6, CALD1, CAMK2B, CAP1, CAP2, CAPG, CAPZA1, CAPZA2, CAPZA3, CAPZB, CCDC88A, CCR5, CFL1, CFL2, CGN, CLMN, CNN1, CNN2, CNN3, COBL, COBLL1, CORO1A, CORO1B, CORO1C, CORO2A, CORO2B, CORO6, CORO7, COTL1, CTNNA1, CXCR4, CYFIP1, DAAM1, DAAM2, DAG1, DBN1, DBNL, DIAPH1, DIAPH2, DIAPH3, DIXDC1, DMD, DMTN, DNASE1, DST, DSTN, EGFR, EMD, ENAH, ENC1, EPB41, EPB41L1, EPB41L2, EPB41L3, EPS8, EPS8L1, EPS8L2, ERMN, ESPN, EVL, EZR, FBXO25, FER, FGD4, FHL3, FHOD1, FHOD3, FKBP15, FLII, FLNA, FLNB, FLNC, FMN1, FMN2, FMNL1, FMNL2, FMNL3, FSCN1, FSCN2, FSCN3, FXYD5, GAS2L2, GAS2L3, GAS7, GC, GCSAM, GIPC1, GMFB, GMFG, GSN, HCLS1, HDAC6, HIP1, HIP1R, HOMER2, HOOK1, HPCA, INF2, INO80, INPPL1, IQGAP2, ITGB1, ITPRID2, JMY, KCNMA1, KIF18A, KLHL1, KLHL17, KLHL2, KLHL20, KLHL27, KLHL3, KLHL4, KLHL5, KPTN, LASP1, LCP1, LIMA1, LIMCH1, LMOD1, LMOD2, LRPPRC, LRRC10, LRRK2, LSP1, MACF1, MAEA, MAP1S, MARCKS, MARCKSL1, MED28, MEFV, MIB2, MICAL1, MICAL2, MICAL3, MICALL2, MISP, MLPH, MPRIP, MRTFA, MRTFB, MSN, MSRB1, MSRB2, MTSS1, MTSS2, MYBPC1, MYBPC2, MYBPC3, MYH1, MYH10, MYH11, MYH13, MYH14, MYH15, MYH2, MYH3, MYH4, MYH6, MYH7, MYH7B, MYH8, MYH9, MYL2, MYL3, MYL4, MYLK, MYO10, MYO15A, MYO16, MYO18A, MYO18B, MYO19, MYO1A, MYO1B, MYO1C, MYO1D, MYO1E, MYO1F, MYO1G, MYO1H, MYO3A, MYO3B, MYO5A, MYO5B, MYO5C, MYO6, MYO7A, MYO7B, MYO9A, MYO9B, MYOT, MYOZ2, MYPN, MYRIP, NCALD, NEB, NEBL, NEXN, NF2, NOS3, NRAP, OPHN1, PALLD, PANX1, PARVA, PARVB, PARVG, PAWR, PDE4DIP, PDLIM5, PFN1, PFN2, PFN3, PFN4, PHACTR1, PHACTR2, PHACTR3, PHACTR4, PICK1, PIP, PKNOX2, PLEC, PLEKHH2, PLS1, PLS3, POF1B, PPP1R18, PPP1R42, PPP1R9A, PPP1R9B, PRKCE, PSTPIP1, PTK2, PXK, RCSD1, RDX, RP2, RUSC1, S100A4, SCIN, SCNN1A, SHANK3, SHROOM1, SHROOM2, SHROOM3, SHROOM4, SLC4A1, SLC6A4, SMTN, SNTA1, SNTB1, SNTB2, SNTG1, SNTG2, SORBS1, SPATA32, SPIRE1, SPIRE2, SPTA1, SPTAN1, SPTB, SPTBN1, SPTBN2, SPTBN4, SPTBN5, SSH1, SSH2, SSH3, STK38L, SVIL, SYN1, SYNE1, SYNE2, SYNE3, SYNE4, SYNPO, SYNPO2, SYNPO2L, TAGLN, TBC1D21, TBCCD1, TLN1, TLN2, TMEM201, TMOD1, TMOD2, TMOD3, TMOD4, TMSB10, TMSB15A, TMSB15B, TMSB4X, TMSB4Y, TNNC1, TNNC2, TNNI1, TNNI2, TNNI3, TNNT2, TNNT3, TNS1, TNS4, TPM1, TPM2, TPM3, TPM4, TRIOBP, TRPM7, TRPV4, TTN, TULP1, TWF1, TWF2, UTRN, UXT, VASP, VCL, VIL1, VILL, VPS16, VPS18, WAS, WASF1, WASF2, WASF3, WASHC1, WASL, WDR1, WHAMM, WIPF1, WIPF2, WIPF3, XIRP1, XIRP2, YWHAH
Column: pone.0156024.s001.xls-actin_binding-Symbol

Genes (169): APC, APC2, ARHGEF2, ARL3, BCL2L11, BIRC5, CAMSAP1, CAMSAP2, CAMSAP3, CAPN6, CCDC87, CCDC88A, CCSER2, CDK5RAP2, CENPE, CEP290, CEP350, CEP57, CEP57L1, CETN1, CETN2, CETN3, CHD4, CHP1, CLASP1, CLASP2, CLIP1, CLIP2, CLIP3, CRIPT, CRYAB, DCX, DNAI7, DNM2, DST, DYNC1I1, EML1, EML2, FGF13, FMR1, FNTA, GABARAP, GABARAPL2, GAPDH, GAS2L1, GAS2L2, GAS2L3, GLI1, HDAC6, HOOK3, IFT54, JAKMIP1, JAKMIP2, JAKMIP3, KATNA1, KATNAL1, KATNAL2, KATNB1, KIF11, KIF12, KIF13A, KIF13B, KIF14, KIF15, KIF16B, KIF17, KIF18A, KIF18B, KIF19, KIF1A, KIF1B, KIF1C, KIF20A, KIF20B, KIF21A, KIF21B, KIF22, KIF23, KIF24, KIF25, KIF26A, KIF26B, KIF27, KIF2A, KIF2B, KIF2C, KIF3A, KIF3B, KIF3C, KIF4A, KIF4B, KIF5A, KIF5B, KIF5C, KIF6, KIF7, KIF9, KIFC1, KIFC2, KIFC3, KLC3, KRIT1, LRPPRC, MACF1, MAP10, MAP1A, MAP1B, MAP1S, MAP2, MAP4, MAP6, MAP6D1, MAPRE1, MAPRE2, MAPRE3, MAPT, MARK4, MAST2, MID1, MID2, MLPH, MTCL1, MTUS2, NDE1, NDEL1, NDRG1, NEFH, NEFM, NEIL2, NUMA1, NUSAP1, OGG1, PAFAH1B1, PEX14, PLK1, POLB, PRC1, PRNP, PSRC1, RACGAP1, RAE1, RCC2, REEP1, REEP4, RGS14, RP1, S100A8, S100A9, SBDS, SGIP1, SKA1, SKA2, SNCA, SPAG8, SPAST, STARD9, STIM1, SUN2, SYBU, TERF1, TPGS1, TPPP, TRIM54, TRPV4, TUBGCP5, TUBGCP6, UXT, VPS41, ZNF207
Column: pone.0156024.s001.xls-microtubule_binding-Symbol

Genes (402): ACOT7, ACRV1, ACTR10, ADGRB1, ADGRB2, ADGRB3, ADGRL1, ADGRL2, ADGRL3, ADGRL4, ADHFE1, ADRA2B, ADRA2C, ADRB2, ADRB3, AGRN, AGT, AKT3, AMPH, APC, AQP4, ARPC1A, ASIC1, ASIC2, ASMTL, ASTN1, ATXN10, AZIN2, BAALC, BACE1, BASP1, BEAN1, BEGAIN, BEX1, BEX4, BFAR, BSN, C2orf72, C6orf120, CA10, CADM1, CADPS, CALN1, CAMK2G, CBFA2T2, CCSAP, CD200, CDH2, CDH8, CDR2, CEBPG, CEP104, CEP41, CHGA, CHN2, CHRM2, CHRM3, CHRM4, CHRM5, CHRNA1, CHRNA2, CHRNA3, CHRNA4, CHRNA6, CHRNA9, CHRNB1, CHRNB2, CHRND, CHRNG, CKB, CLASP2, CLDN11, CLDND1, CLN3, CLN5, CLN6, CLN8, CLU, CNR1, CNTFR, CNTN2, CNTNAP1, COLGALT2, COMT, COPS8, CPE, CPLX2, CPNE4, CPNE6, CRIPT, CRKL, CSTPP1, DBH, DBI, DBN1, DENND10, DLG3, DMTN, DMXL2, DNAH3, DNAH9, DNAI1, DNAJC5, DNAJC6, DNAL1, DNAL4, DNALI1, DOCK7, DPP10, DPYSL2, DPYSL5, DRD2, DRD5, DTNA, EDRF1, EFNA1, EFNA3, EFNB1, EFNB2, EFNB3, ENO2, EPB41L5, EPHA1, EPHA2, EPHA4, EPHB1, EPHB2, EPHB3, EPHB4, EPHB6, ERC2, ERI3, EXOC7, FGF1, GABARAP, GABARAPL1, GABARAPL2, GABBR1, GABRA1, GABRB2, GABRB3, GABRD, GABRQ, GABRR2, GAD1, GDA, GDAP1L1, GDAP2, GFAP, GLRA2, GNAZ, GPM6B, GPX3, GRIA1, GRIA4, GRID2, GRIK3, GRIK5, GRIN1, GRIN2A, GRIN2B, GRIN2C, GRINA, GRIP2, GRK2, GRK3, GRM1, GRM2, GRM4, GRM5, GRM6, HGH1, HOPX, HPCA, HPCAL1, HPCAL4, HS6ST3, HTR1A, HTR1B, HTR1D, HTR1E, HTR3A, HTR3B, HTR4, HTR5A, HTR6, HTR7, ICE2, INA, ITSN1, ITSN2, KIF3C, L1CAM, LAMB2, LARP4B, LIX1, LMBR1, LRRN2, LRRN3, LSAMP, LYNX1, MAP1B, MAP2, MAP3K9, MAPT, MAT2B, MBP, MLANA, MLC1, MMP16, MMP24, MOBP, MPC1, MYH10, NADK2, NAPA, NAV2, NAV3, NBEA, NCAM1, NCS1, NEFL, NEFM, NEUROD2, NEUROD4, NEUROD6, NEUROG1, NFASC, NGF, NGFR, NLGN3, NLGN4X, NMB, NNAT, NPAS1, NPAS2, NPAS3, NPDC1, NPTX1, NPTX2, NPTXR, NPY, NPY1R, NPY2R, NR2E3, NRCAM, NRG1, NRGN, NRN1, NRXN1, NRXN3, NSG1, NSG2, NT5DC2, NTF3, NTM, NTRK2, NTRK3, NTSR1, NTSR2, NXPH3, NXPH4, OLFM1, OMG, OPALIN, OPCML, OPHN1, OPRD1, OPRL1, OPRM1, P2RX1, P2RX2, P2RX4, P2RX5, PAQR6, PARD3B, PBX1, PCDH19, PCDHA6, PCLO, PCP4, PEA15, PEG10, PFN2, PHF21A, PHF24, PHYHIP, PHYHIPL, PIK3R1, PKP4, PLP1, PLPPR4, PPP2R2B, PPP2R5B, PRKCB, PRNP, PSD2, PTPRD, QTGAL, RAB3A, RAB3D, RAB3GAP1, RAB3GAP2, RAB3IL1, RBFOX2, RFX4, RIMBP2, RIMKLA, RIMS1, RIMS2, RIMS3, ROBO1, ROBO3, RPH3A, RPH3AL, RTN1, RUNDC3A, SC5D, SEMA6A, SEZ6L, SEZ6L2, SH3RF3, SHTN1, SIGMAR1, SLC17A7, SLC18A1, SLC18A2, SLC18A3, SLC1A1, SLC1A2, SLC1A3, SLC1A6, SLC35G2, SLC5A7, SLC6A11, SLC6A12, SLC6A13, SLC6A16, SLC6A2, SLC6A3, SLC6A4, SLC6A5, SLC6A6, SLC6A7, SLC6A8, SLC6A9, SNAP25, SNAP91, SNCA, SNCAIP, SNCB, SNPH, SOBP, SPRTN, SRPK2, SSX2IP, ST6GALNAC5, STMN1, STMN2, STX1A, STXBP1, STXBP2, STXBP3, SV2A, SV2B, SYN1, SYN2, SYNGR1, SYP, SYPL1, SYT1, SYT11, SYT12, SYT13, SYT4, SYT7, TAGLN3, TBC1D30, THY1, TM6SF1, TMEM151B, TMEM158, TMEM59L, TPP1, TPPP3, TRIM9, TSPYL4, TSPYL5, TTC9, TUBA1A, TUBB2B, UCHL1, UNC79, VAMP1, VAMP2, VAT1, VGF, VSNL1, WSB2, XK, XPR1, ZMYND11
Column: pone.0156024.s005.xls-neuronal_related-Symbol
Caption: with neuronal related, smooth muscle cell related, and muscle and heart related gene, respectively (**S5 Table**)  Neuron/brain-associated, smooth muscle cell associated, and muscle- and heart associated gene list.Genes marked as “Yes” are present in GCNet.(XLS)  Click here for additional data file

Genes (88): ABI3BP, ACTA2, ACTB, ADAM10, ANLN, ANXA5, ARPC5, ATF4, ATF6, B4GALT4, BZW1, C6orf62, CALM1, CALU, CCT7, CD44, CD59, CDC50A, CDH2, CLIC4, CMTR2, CORO1C, CRIM1, CXCL1, CXCL6, CXCL8, DARS1, DHRS3, ENAH, ENO1, FRMD6, GLO1, GPX1, GREM1, GULP1, HDLBP, HEXB, HIF1A, HSP90AA1, IL1A, IL1B, INHBA, LOX, MFAP5, MMADHC, MMP1, NCBP2, NDUFV3, NRIP1, NUDT4, PABPC1, PAPPA, PIGH, POSTN, PSMC3, PTGS2, RAB31, RARS1, RGS4, RHOBTB3, RPL26, RPN1, SERPINE1, SERPINH1, SH3BGRL, SLC38A1, SPOP, SRGN, TFPI2, TGFBI, THBS1, TM4SF1, TMEM156, TMSB4X, TPM1, TUBB6, TXNRD1, UBA2, UGDH, USP16, VAMP3, VIM, XRCC6, YIPF5, YWHAE, ZNF197, ZNF207, ZUP1
Column: pone.0156024.s005.xls-smooth_muscle_cell_related-Symbol

Paper: PMC4882061 (part 2 of 3)
